Source: Rummagene, which extracts columns of genes from supplementary tables. Genes are given as human symbols even where the study used another organism, and not in the table's order.

Genes (491): DNPH1, NEBL, MICAL2, PRKCI, NR4A1, UBE2L3, CD24, IQCK, N4BP2L1, SIRPA, RAB2A, C6orf62, ENSA, CDK13, HUWE1, SMC4, RPL5, TUSC3, PECAM1, CAPZB, EIF4A1, KRAS, FGFR1OP2, ATP5F1C, MYB, RHOQ, APC, WSB1, ATP2B4, SRSF3, CYP2A6, PTPN1, RBMS1, HNRNPH1, MYCBP, HMGN4, HNRNPD, GNG2, RXRA, GNAS, GORASP2, VEZF1, PDGFRA, BRD2, CEP350, AURKA, BTG3, ENC1, TNFRSF25, CXCL8, HNRNPC, RHOBTB3, DST, CCNG2, SERINC5, ATP5MG, DLC1, IGL, FYN, FRY, CDK10, SPN, TNPO1, CASP1, CFLAR, TRAK1, CYB561, UBE2N, DTNA, SMAD2, TMT1A, L3MBTL1, OBSL1, GTSE1, MAPT, YY1, VEGFA, BBLN, LGALS8, GGA2, RER1, GNA11, STX6, SMARCA4, LMNA, ATOSB, ICA1, SOD2, AK2, RBFOX2, TMEM97, PTPN2, STK24, JUN, RIN3, PSMD4, ABCA1, CAMSAP1, MAP4, PPFIA1, WNK1, RRBP1, PPP2R1B, HSP90AB1, HSP90AA1, PNISR, TCF3, TMEM63A, DDX3X, BTG1, ZC3H14, MAP2K5, SFPQ, SYNPO2, PCBP2, PVR, AQP3, DDX18, RHOF, RARB, HNRNPDL, NFIB, TBL1X, PGK1, YWHAB, GK, PIK3R3, SOCS1, EHD1, SLC7A8, PDIA6, PAFAH1B1, GAPDH, NMT2, TCF7L2, SMAD3, SSH3, SMARCC1, SEC31A, PPIE, UBAP2L, CD44, KYNU, ACTB, SLC12A4, SEPTIN11, NLN, ICAM1, GAS7, LSS, ACTR3, TMPO, DNAJB12, TUG1, ITGB4, TRIM27, ESR1, ARL4C, MYO1B, NRP2, FZR1, FBLN1, SLC2A3, TIMP3, NCAM1, TLE4, SLC4A4, QKI, SAP18, PML, CYP3A4, EMP1, RBM5, NF1, PPIL2, FEZ2, MUC1, PTP4A2, RAC1, EXOC7, WDR1, SCAMP1, EGFR, TCF4, SQSTM1, UBE2D2, SLC7A1, ZKSCAN1, FAM13A, ACVR1B, PRKCA, ITGB3, PICALM, EPOR, PRDM2, PRPF31, AKAP1, TMCC1, CTDSPL, LDLR, SOX4, RPS6KA2, IGF1R, PRRC2C, KDM6B, STX16, MYL6, CSNK1A1, SRSF7, PDLIM7, HSP90B1, SERBP1, ATP6V1D, NFKB2, FOSL2, SYNCRIP, COL6A1, RUNX1, CLIC4, SPTBN1, CEBPD, NUP50, CIRBP, SUMO1, NSFL1C, ACTN1, PURA, RAB6A, ELOVL5, PDE4B, ABHD6, DIMT1, TRAM1, PALLD, RIOK3, MEF2C, IPO7, CD47, HSPA8, PTGER3, TNXB, ILF3, CYLD, NAP1L1, LAPTM4B, MYH10, CELF1, RDH13, VCAN, RAB14, SNAP23, SLC16A3, MAP1A, PAICS, EFCAB14, TIMM17A, IL13RA1, DLG1, TCF25, LSM14A, CDC27, CCNT2, SMARCA2, MRPS12, ADD3, TGOLN2, GBA1, FUBP1, TSC22D2, MAP3K7, RO60, SFI1, PATZ1, UBE2J1, DCTD, COL1A1, NUP210, TCP1, CALM1, PTPN11, CA12, ZFPL1, GATA2, H3-3B, CTBP2, PHTF2, FGFR1, APLP2, ATP6AP2, YWHAZ, GADD45B, DCAF7, TNFRSF6B, GOLGA6B, FOXN3, ANKLE2, LIMK2, HLA-DOA, STOM, BUB3, SLC25A37, TNFRSF10B, H2AZ2, PRP4K, TM4SF1, CNOT2, NRG1, LAMP1, JAG1, PABPN1, SAP30, STK38, CTNNA1, PGAM1, CREB1, MPZL1, ABCC1, RECK, CALD1, CDKN1C, BCL2, SP100, OPTN, CTNND1, TIA1, NOP16, MR1, AAK1, PARVB, DIAPH2, HLA-C, ANP32A, MMP14, TNKS, EIF5, CDC14B, HFE, KPNB1, EDA, SRSF1, PDLIM5, CD59, NCOA3, GNS, RPL22, VPS13D, TARP, ACSL3, PAK2, TGM2, ASPH, LZTS1, TFDP1, XRCC6, MCL1, IGFBP5, THBS1, VDAC1, ACTR2, STK17A, GM2A, SFN, WTAP, TRIO, PTEN, FADS1, SRSF2, NMT1, CAST, SRPK2, TAX1BP1, HSPA4, BCR, SNX1, SRP72, CDYL, RAB31, YLPM1, DDX28, FERMT2, KRT6A, HNRNPU, SRSF6, UBE3A, CNOT4, MED6, NUP98, HLA-DQA2, SMN1, SKP1, EIF5B, RUFY3, SRRT, ATXN3, FN1, ABI2, PRKDC, ATP2B1, LYN, TIAL1, ZFP36L2, UBE2S, GART, HSPA9, COL4A3, MALT1, ATP6V0E1, TPM1, THRA, MINK1, TTC3, NAV1, RYK, IDS, MCAM, CLTB, HDGF, NME1, CASP2, GOSR2, TNPO3, NADK, UBE2I, DNAJA1, MTDH, ADCK2, TGFBR2, MET, EIF1, EPHB2, RPL10, KLF12, NR3C1, PRUNE1, USP34, CYB5A, MYOF, HNRNPH3, SEPTIN6, MAX, RBPMS, NCOR2, CALU, ZMYM6, IL6ST, TTLL5, SET, PIGC, MBD4, ABAT, CLTA, SCLY, FAS, RBBP6, PAX8, CASP10, CFHR1, HLA-DQB1, ITGB1, RETREG2, DICER1, PBX1, PHLDA1, CALR, ZMYND8, SH3GLB1, RAPGEF2, DOCK6, TPGS2, AHCYL1, PDCD6, CDC42BPA, PRPF40A, STAT1, TRIM33, TRA, GLS, API5, IGF1, N4BP1, DLAT, PRKAR1A, PNN, PPP3CC, IVD, CDK16, SGPL1, OGT, MACF1, FGFR2, CATSPERQ
Column: pone.0031333.s008.xlsx-top_500_fitSNP_genes-Unnamed_0
Caption: [10], illustrating that this strategy helps to identify genes with proven role in carcinogenesis (**Table S4**)  Overview of the mutated genes in the top-500 fitSNP genes. (XLSX)  Click here for additional data file

Genes (999): CPS1, RIMS1, MIA2, PSPC1, OR12D3, LRBA, TNS1, ZNF281, ALCAM, TMEM37, SCGB3A2, APCS, CARMIL1, NRCAM, MPLKIP, DYSF, PRP4K, PEBP4, BAZ1B, ANKRD28, NXN, HDAC7, MYO7A, FBXW11, PIK3R4, SNX21, ITGAE, KIF16B, CTNND1, SIPA1L1, HMGXB4, NRXN3, ZDHHC4, HSPA14, SERPINB1, CLSPN, AMDHD2, ZNF277, ACAP1, OCA2, SEC31A, FBXO40, ENTREP3, ZSWIM8, NDUFA8, SPOCD1, SHCBP1, SYT3, H2AC21, PLCD3, MASP1, BCAR1, RARG, CIC, SLC6A5, ZNF569, POU4F2, APPL1, DTX3L, RABEP2, TRPM5, CRTC1, AQP8, SMC6, B3GALT4, ARID1B, FGD6, CHTF8, SPTLC1, ASGR1, NUP188, SPAST, TCEAL5, TLL1, CYP4A22, PLPP7, NLRP9, OR8I2, MYBPC2, TECTA, GRIPAP1, COL4A4, GTF3C1, SRGAP3, TRAPPC12, ALS2, STAT1, TAS2R13, CHRND, ALS2CL, CUX2, GNPAT, TREML1, BCL11A, FLACC1, SLC25A51, EIF4B, USP54, DVL3, TTN, NOTCH1, TENM1, ERCC6, AVPR2, LAMA2, POLH, GRM6, TOP2B, OR5M11, NAV3, FMNL3, ZNF432, DNAJC13, FUCA1, MYO1G, CLIP1, SH2D3A, MAGEC2, IFNA2, OBSCN, GORASP2, PLCB1, XPO5, FCHO1, SLC17A6, OR8B12, SULT6B1, RYR2, FLNA, ATP8B4, TBX1, TRMT10A, CRYAA, RGS22, ZFC3H1, MSANTD4, KCNA5, SCARF2, RIF1, SEMA5B, VPS13B, TGM3, BRCA1, CCDC136, KPNA5, ZNF10, ATXN2, TSC22D4, ARFGEF2, PADI6, P3H2, ADAR, SATL1, EHMT1, CTIF, AGK, ALMS1, DGKG, SCML1, PLD2, DTNA, GP5, NFASC, SRSF1, GGA3, SZT2, NEFM, RPGRIP1, UBE2I, PLA2G4A, CROCC, OR5H1, LURAP1, USP29, JUP, BAP1, CEP290, ATP6AP1, SLC4A3, DPP6, ADH1B, OR52H1, PRICKLE3, DPYD, PLPP4, NALF2, ABLIM1, CHD8, CENPE, RASAL2, ZNF541, IFNB1, PRDX5, SYTL2, TRIM25, RFC4, DBN1, EGFL6, NEDD4, HOMER2, NUP205, CRX, DNAH5, TAF1, OTC, TMPRSS6, CSNK1D, PARP1, RANBP3, NOS2, MANEA, G6PC1, HLCS, SCP2, OR10A2, SLC22A9, PRKAA2, FAM171B, PPP1R3A, ZNF548, PPP1R12A, NUP214, ACY1, MFSD12, PTPN6, MAPKBP1, KDM3A, LAMP5, SLC38A3, LRRC43, RREB1, ABCB10, ASTN2, LPO, CARMIL3, CLCN3, PTPRC, ABCA3, NCOA6, ACCS, SOX15, CYB5R4, CACNA1F, MYRF, ATP2A3, GIPC3, LY6G6F, CEP85L, GJA8, ARHGAP29, ANKEF1, ZNF707, SLC39A12, WFDC1, OTOF, TEX11, TIMELESS, B3GALNT2, PRPS1L1, GALNT15, SUPT3H, DNAJC10, TAC4, NGLY1, TG, DKK3, EXOC2, WWC1, TDRD6, TAX1BP1, RAB41, TPM4, STX12, EHBP1, TESMIN, PPM1E, ZNF674, SERPINE2, KRT76, TMEM132B, NME8, HOXA3, ZBTB3, FGD3, MYORG, PRRG1, GGA1, ZNF267, STX5, SIX4, ZNF318, GRIK3, TBXAS1, PDCD6, ZNF75A, PUS1, PLEKHG2, PLOD1, DMD, FN1, PIBF1, CHD5, MKLN1, OR4D2, ELP1, FBXO8, ZFYVE26, DGKE, XPO7, ECT2, IL7R, CFHR5, FMOD, PDPR, GDF6, SEMA6D, NIPBL, AP3B2, CDH8, GOLGA7, HCN3, SEMA4B, MYH9, RHAG, ZMIZ1, EIF5, DCAF13, PFKFB4, THOC5, SCN2A, ARHGAP25, LOXL2, MYO18B, SNTG2, FLNC, SLC9A2, NRK, TBC1D2B, HDAC4, PKHD1L1, RPS26, ICAM5, IRS4, CATSPERB, ZNF461, FANCM, NUP98, ELAVL3, NUFIP2, ZNF546, SMARCAL1, PCDHA10, ELAPOR1, CXCR5, CHD1, NUP133, SOHLH1, HSD11B1, INHBE, ITGA9, ADRA1A, HSPA1B, PDLIM7, FARP1, MYH1, HEBP1, SH3RF1, MAGEA1, SUSD3, NDUFA3, SLC25A30, TP53, PADI3, AMFR, XKR7, CACNA1I, DDX3X, DLEC1, DOCK1, SURF1, SREBF2, KEAP1, EOMES, CUX1, WDR48, RNF123, ANAPC5, LIPE, RTP1, SMC4, RNF216, COPG1, ATF2, CFL2, GPR45, KCNC2, CTNNA2, GSN, ZNHIT2, ZNF532, WBP4, COL7A1, PEX14, TRAPPC8, NCAM1, UBE2O, LRRC41, SLC9C1, KCNJ1, AP1M1, MTMR3, COMMD7, HUWE1, TRMT2A, KRTAP10-8, EPC2, TIAM2, OSTC, PRDM13, STARD8, DOP1A, SGK3, LRRC7, IL1RAPL2, ANKRD29, NLRP1, EDEM1, TRIOBP, PUS7, DIP2C, UTP14C, TTC21B, PKN1, UBR4, CPAMD8, TMEM270, TESK2, C2CD5, KCNIP3, ZNF646, RANBP1, CD2, PIGS, ACO2, NFIX, ELP2, ABHD12B, SMOX, CNGB1, DEFB128, OR1N1, ABCB8, ANKRD30A, MAP7D1, MED14, ZKSCAN2, LRRC4, XAB2, ENPEP, TMEM259, RPL3, IFT38, WNT2, SEMA3A, CNNM4, PKD1L1, CPEB1, UTP20, CDH20, HOOK1, CEP170B, SLC22A2, GALNT5, DNAJC21, DPP10, MAGEE1, N4BP2, KIR2DS4, CNGA2, PRRC2A, PDE2A, DNAH17, NOTCH4, EPG5, UGT1A9, BCCIP, TFAP2D, COG3, BCORL1, MOGAT1, TRIP12, SF3B1, PSD, NF2, ARRDC3, ASB11, TAF1B, WNK1, PRUNE2, EIF3M, HDLBP, GFRAL, NEB, ST8SIA3, TMED1, PCDHGA1, SCNN1B, AMIGO1, CD74, ZCCHC24, RAPH1, ATP12A, CELA1, CYP1A1, MUC16, TMEM39A, GOLIM4, ADAMTS16, SLC7A7, CHCT1, NOP9, BEND7, TBC1D19, ROR1, ADGRF4, MICALL1, TSN, ZNF25, SPTBN1, CNTN6, KCNJ15, MAZ, CLEC6A, AKAP6, PCDHGB5, FKTN, PRDM4, CNTN5, PLCG1, PER2, AMPD2, TMEM63A, CLCN1, NALCN, VSIR, HELQ, ADGRB1, DSG2, DDO, PDCD11, TCP1, ATP10A, RUFY1, MCF2L2, KCNQ3, SUV39H2, FREM1, CEP126, ZFP64, GPC1, OR10H4, OLA1, WDR53, SPTY2D1, SEPHS2, SLAMF1, BSPRY, LAMB4, TCF7L1, TSPAN4, MFAP5, TMEM62, HADHB, OSBPL11, ATP8B1, NLRC5, MYOF, KBTBD8, FABP4, CACNA1H, FHOD3, XIRP1, NIP7, PCDH8, FAAH, ASL, FOLR2, MAP3K6, FAM107B, PGBD3, OR2W3, PCDHA5, SERPINB11, ARFRP1, TTPAL, IKBKB, NPBWR1, TLN1, RNF149, NFYC, SCN3A, LYST, EEF1G, SLC6A3, DNAJA3, HOXA4, DDX18, AGAP2, ZNF22, TRPC4, MAGEB10, DIP2B, PXDC1, IQSEC2, EVI5, SPTA1, CUBN, TOP1, TMPRSS15, PPFIBP2, SPEN, COL11A1, EIF4A2, KLK15, XDH, ANK1, UQCC1, TREML4, TOR1AIP1, WDR91, LAMA1, SPO11, DNAJC24, THBS3, MAMDC4, GOLGB1, TIFA, CAPN11, PDZD7, SORL1, OR9Q2, OR1S1, AMOTL1, KRTAP20-1, CUTC, RASL10B, ATN1, MYCBP2, STAB1, PCDH20, EP400, SPATS2, FOCAD, LONRF3, FRMPD1, CHD9, NDST1, PCDHA11, JKAMP, TMEM123, APC2, PCM1, MTCL3, ROBO3, NET1, ADHFE1, GPNMB, USP34, SPTAN1, LDHB, PAPPA2, HCAR1, AHRR, KIF14, COQ9, OR2M4, ZNF644, KLHL15, CDH10, PODXL, PLS3, SYNE2, ABCA12, ZNF142, UNC45B, SPINK5, MMP15, CLCA2, NFKBIE, TTC3, ATRN, CYP2D6, H4C13, FNDC3B, DYNC2I1, MTA1, GTF2A1, DACH1, PIGN, PCDHGA6, TXNDC15, MCAM, PHKB, FOXP4, NLRP14, CCDC66, ZCCHC14, EREG, PIK3CA, SLC12A3, FEM1C, MTMR8, PKDREJ, PCDHB15, NID2, ZNF425, TLN2, EXOC5, HS3ST4, POU2F1, SLCO2B1, CACNA2D3, CDC27, EVI2A, SIGLEC5, AGBL4, ZNF529, SPAG6, GALNT17, HK3, RRP9, IPO7, CPSF3, PHC1, PRODH, VEZF1, MRE11, PKD1L2, APOL1, RPS6KA3, POP1, SCAI, ADAMTS19, SSNA1, ARC, PPHLN1, JMJD1C, LGALS2, INA, C1QB, PNPLA1, RTTN, HSD17B8, DUOX1, GRIN2C, RP1L1, DNAH9, NLRP8, MYO9B, LLGL1, SLC35A2, WARS1, PNLIPRP1, VEPH1, FUS, KRTAP21-1, MIMS1, DAZAP1, RPUSD4, PCDHGB1, FAM217B, FLG2, HOOK3, APBB1, ABCB6, LIN52, MOSPD1, FAM47B, KIAA0513, PSME4, EXOSC3, CST4, PRPS1, CCDC18, SPCS2, FCRL3, KLHL10, SLC35F1, NOA1, MYOD1, OR1J2, PTPN14, RFX2, NHS, MACF1, MDC1, DNM2, PER1, PLEKHA8, PRRT1, SF3B2, RCE1, OR8D2, SLC8A3, TBC1D25, ARFGAP3, NDRG2, FAM171A1, NHERF4, XBP1, PCNT, CDKL2, ARRB1, YY2, TNFRSF25, FOXP2, ADAM12, MAGI1, SKIC2, SORCS1, POLR2F, DNM3, TEK, SEMA4G, GIMAP1, PANX2, TRIM29, TESK1, UTS2R, BGN, CARMIL2, DPAGT1, CSMD1, CYP26A1, CLVS2, CTNNA1, NOX5, KIF6, AFF1, TC2N, GPR180, PDCD4, VPS72, SEMA7A, HM13, CPA3, RIMS2, MUC2, RPRD1A, FGFR2, OR5J2, GIMAP8, RIMKLB, PNCK, CYP1A2, SORBS1, CLPTM1L, ZBTB39, BAZ1A, RGL1, G3BP2, GAB1, CHD7, OR56A1, PLXNB1, WDFY4, OR52A1, SLC16A2, AGRN, MTUS2, PLCB2, SHROOM2, CBFB, GRIN2D, DHX32, BAG6, OR2AK2, AKAP8, KTN1, GLG1, RHD, ZNF830, ATP6V0B, MCOLN1, PHF19, SAMD9, GALK2, MYO15A, PCDHGA3, GSDMB, GMCL2, SLFN13, TMEM260, NCAPG2, ARHGEF4, ARV1, FCRL5, FLNB, MAOA, GRIK2, MYH7B, ABL2, PRPF39, ZIC3, RIPPLY3, NFKB1, MSI1, PLB1, TACC2, DENND2A, ERCC3, CNTN3, COL12A1, BRCA2, MMP10, PHF7, MAPK13, PPP6R1, HOOK2, AVPI1, NFKBIA, TRIM36, KDM5B, RYR1, CAVIN1, FSCB, COLGALT2, PCDH19, CACNA1G, MYO16, CSPP1, GJB1, ATCAY, TPTE, ZNF124, CAMTA1, LHCGR, COL19A1, GABRP, OSBP2, GNB1L, MAP1A, ACADM, BLTP2, MAGEA4, RAC2, SNX25, JAKMIP3, PTHLH, ARHGAP11A, RASGRF2, SBNO1, MICAL1, CFP, PRKAA1, LZTS2, TMPRSS3, SULF2, AKAP9, GPC2, LRRFIP1, UQCR11, IRF8, PIK3C2G, GUCY2F, SP110, STAT4, PURG, KCNT2, SEPTIN4, ARAP3, TREM1, CSMD3, AFAP1L2, LAMA4, KAT6B, CDON, FANCA, ITPR1, GKN1, ABCA4, APOC4, BMP1, DNASE1L3, GLI1, DDX10, GPHB5, BOD1L1, ETV5, VAV3, BOC, MS4A14, ITGB2, DGKB, FXR1, CACNA1B, NDUFA2, SOX13, RPS9
Column: pone.0031333.s007.xls-genes_mutated_in_X_samples-BREAST_CANCER_n_10
Caption: the genes are found to be mutated in only one sample (90 to 91%) (**Table S3**)  Overview of the mutated genes in the different studied cancer entities. (XLS)  Click here for additional data file

Genes (766): IRS4, RABEP1, RPA3, SLITRK4, PLEC, PRXL2C, HUWE1, TOP2A, LRP1, TGM3, ZZZ3, COL12A1, SALL2, EDRF1, PCDHGA7, TGFBR2, ZFHX4, ARHGEF9, CHL1, HAPLN1, FRY, SLC33A1, SCNN1G, OR4A16, EIF4G1, CLSTN3, ZFPM2, LCN9, ZNF560, SEZ6, AMPD1, TCF3, TNN, AMDHD2, DMRTA1, SLITRK6, WDR97, AQR, ADGRG4, CDO1, GPR158, MCF2L2, CUBN, MAP1B, SYT9, TRIM71, C4BPA, LINGO4, ADAM29, SPTBN2, YEATS2, FBXW7, PTPRD, ELOA2, XRCC1, ZNF521, HPS3, RTN4, ADAMTS20, ZNF155, OBSCN, TXLNB, MTHFD1L, ZNHIT1, PLA2G4D, AP5Z1, LMO7, ZBTB8A, NLGN4X, CHD8, SLC11A2, TBX1, UNC79, PTEN, BTF3L4, TFG, KCNH4, NCDN, SYNPO, FRMPD4, PRIMA1, TBX15, GABRA6, GLI3, WNT8B, FLNC, TAF1L, CDH23, ARHGEF1, GFI1B, HIVEP3, RDH13, F8, CD300E, PPP1R12A, AGTPBP1, OTOP2, PDE11A, SMAD2, STX17, PNPLA1, MCRS1, EDA, PQBP1, SCN7A, SALL3, SLCO1A2, CDS1, OVCH1, TTYH2, CENPH, SERPINA3, TLR9, HTR5A, H2BC14, MMP2, ZNF572, ALDH1L1, ADORA1, ACAP2, GFI1, RELCH, PCDHGB4, UTP14C, MYO1B, BRCC3, ARHGEF26, TFEC, DNAJC10, MYO18B, GPBP1, VRTN, PKHD1, RUNX1T1, MAPK8IP2, ITGB3, KL, XPO4, DCSTAMP, DUSP21, RPS6KB1, PIK3R5, C8B, SPATS2L, LZTS2, DDHD2, SNRPB2, PRF1, ENPP2, EXOC4, USP28, P2RX7, LGR6, MEGF6, ADD3, OR4K14, ZNF442, MUC1, IGSF9, CAD, GRID2, SLC1A7, MCM3AP, TREX2, VIM, ZNF280D, KCNT1, TMPRSS4, HOXC9, ADAM8, OXCT1, DENND1C, ATG5, AKAP3, EVL, MRPL23, PDZD2, GLIPR1, PTPRN2, ANKRD26, ZNF536, OR10G3, LEF1, ABCD4, JAKMIP1, SLC12A5, ATAD1, OR5K1, CD109, ASIC2, NAMPT, MPO, CTSH, BMPR2, LIG3, NLRP8, EPHA4, FHOD3, QKI, CAPN13, ETFDH, CACNB2, PARP8, TSKS, PAOX, OR51E1, DPYSL2, ERGIC3, RAB38, PRSS48, NR3C2, R3HCC1L, ZNF804A, DNALI1, SORL1, HDC, RPAP1, NODAL, CBFA2T3, MAN2A2, GRIK3, CCAR1, ADAMTSL3, ERI3, KLRF1, SLC22A9, SDF4, PREX2, NFATC1, RAB5C, RALGDS, UBE3C, MED12L, DPEP1, ZNF568, AFMID, GJA8, GRIK1, OR2T34, RREB1, TLR8, ETAA1, SETD4, SPAG17, SLC4A9, TNS4, CLIC2, PBXIP1, CACNA1B, P2RY14, LDLRAD1, GNRH1, PANK4, ACSL4, VPS13A, GSE1, ACIN1, SCN1A, POLR1G, SPOCK3, DPP10, TCOF1, CD93, RNF213, SIGLEC7, PER1, CEACAM20, F5, ZNF714, RPL6, C2CD5, LRRC4, UNC13B, OPRPN, NDST3, ADAMTS18, EML2, PSMC5, MEF2C, PLA2G4B, FGF14, MLF2, DEFB110, SMTN, DSEL, MMP11, CUX1, ZNF582, DNAJC6, CYP4F8, KRTAP10-8, SCN10A, SNX8, PPM1F, MMRN2, LAS1L, KALRN, DMD, FBXO30, PRG2, DACT1, ITPR1, RELN, SPATA32, PEBP4, ANKRD11, IQSEC3, CINP, LCN10, WNT16, HRH1, MAP2, PDGFD, FCN1, CELF6, STMN4, CENPF, DSTN, ADAMTS1, ADARB2, CORO1B, SYTL2, SLC12A7, RYR2, ABI3BP, MN1, ZNF480, KCNA10, PHIP, TCF7L2, HECTD1, OR13F1, MFN1, TP53, CNOT6L, IK, PCDHA9, CSE1L, PDZRN4, ACAP1, TP53BP1, NOS3, ATP6V1E1, TTN, NLRP7, SOCS6, SRSF6, BCL11B, AMOTL2, PEX5L, TPX2, NDUFA1, ISLR, FN1, SLC37A4, CARF, B4GALNT2, DSCAML1, FBN2, APC, MUC16, APOBR, ADAM33, CDH6, SKIC2, MYO16, RORA, CNKSR2, MED13, PTPRH, ZAN, EYA4, PNLIPRP2, MKRN3, OR5H6, PEG3, MDGA2, RASAL2, PLPPR2, MAST1, PAK6, TTLL3, DNAH8, TMIGD3, GUCY1A2, CAPN6, H1-5, ST8SIA4, GABPB2, TNFRSF9, CD99L2, CDH13, GAB4, IL6ST, CNTN4, THAP9, SCNN1B, KRT20, UBR5, TSN, DMKN, SLC22A15, LAMC1, BACC1, GPR87, RCN1, CRNKL1, DNASE1L3, SETBP1, FERD3L, PCDH11X, FNDC1, SDCBP2, CTNND2, PKHD1L1, ANAPC4, LPIN1, PRKDC, HAUS3, EML1, GALNS, ADAMTS15, HAPSTR1, SUN2, MFF, PHKB, ATP8B4, GRM1, OR1E2, TMEM244, HR, RAPGEF4, OSBPL5, KATNIP, PLXND1, ALG9, RFC4, KMT2C, DNAH1, ZNF235, ATP11A, MAP2K7, OBI1, OLFM2, CD248, FCN2, DDX53, BCAP29, CHST8, APBB2, ACKR3, RB1CC1, ADAMTS16, PSMA2, OSBP, SCN3B, YBX3, ERCC6, LRCH4, BCAS2, C8orf34, ARR3, EPHA3, PRKCE, CPE, VWA2, GIGYF1, OMA1, EEIG2, LRP2, PIK3CA, STAB1, NPBWR2, OR6C1, PRUNE2, SHQ1, GPR50, GPX1, GHRHR, SH3TC1, KRTAP10-2, ZDHHC7, CLSTN2, HAT1, DEFA4, ROBO1, ABCA6, FANCG, ACACA, RIC3, EPHB6, KDM6A, PNMA3, SLC39A7, MET, ATP13A1, RIMS2, TRIM3, ADCY9, TCFL5, RASSF4, ABCB11, OR51T1, AMTN, ZEB2, SACS, OR5J2, FSTL5, GNAS, ARHGEF10, OVGP1, LILRB1, FBXL2, BRF1, KCND3, KIF16B, ZMYM4, AVPR1B, TIAM1, H1-4, COL4A6, ROBO2, OR8K3, CRB1, AKAP9, PRDM9, SCAPER, RHPN1, KBTBD8, CNTN1, RNF182, ODAM, DCHS1, IGFBP3, PCSK2, DIP2C, DDN, CACNB1, KIF13A, ZNF232, DDIT3, DHRS2, DNAH3, SLC66A2, KRT73, EIF2S2, PRSS1, NLRC4, KLF5, MYO1D, SEC24B, YIPF1, SLCO1B3, LAMB3, COL3A1, CALHM3, NELL1, BCL9, TYSND1, LMNB2, FZD4, IRS2, TGM2, ABCC5, ZSCAN16, UQCRC2, RBP3, WRN, LDB1, XKR3, PRKCZ, REV3L, TSPEAR, ADCY8, TBC1D2B, SF3A1, ANO2, ATP13A5, RASGRP1, VSTM4, MS4A5, KRAS, KCNB2, TBX22, CACNA2D3, PDILT, KSR2, IDH1, AKAP12, DNAH11, CDKL5, ASAP3, ZNF43, ATP8A2, BICD1, EPHA7, PROS1, ABCA1, EN1, ACSL5, SEMA3D, WDR49, SPATA31H1, MYO19, ZNRF4, CSRNP3, DCC, HIVEP1, ARAP3, RBM10, CORO2B, SMAD4, ZNF624, SLC29A1, TSPYL5, ATP11C, NCR1, RET, ADAM19, HK3, LSP1, GJD4, PAN2, RHEB, ZNF385D, DDI1, WNK1, HIC1, ITGAE, PRTG, MRGPRE, ANKFN1, SNRNP200, KCNQ5, INTS13, NF1, FBN1, BMP6, PLCG2, CSMD1, DTNB, FAM3A, LAMA1, ARFGEF1, USP32, WDR19, PCP4, RNPEPL1, PTPRZ1, GRID1, TAF2, STRIP1, FMN2, CDC14A, UHRF2, DLG3, API5, SMAD3, EFS, HSPG2, SYNE1, TENM1, OR6C6, EPHB1, PLB1, EVC2, TRMT5, PIGO, CCDC62, FGF13, NUP210L, DGCR2, ABCB1, WDFY4, UGDH, GTF2B, SNTG2, AMPD3, KCNC4, FRAS1, APOB, ALK, NUP210, NID1, ZNF471, FIGN, PKNOX1, PZP, AKAP6, NEXMIF, KDR, CTNNA1, ABCB5, RAVER2, FRMPD2, CSNK1A1L, TAFA5, ZNF217, CDH18, HTR3C, STAM, TRAF3IP3, SNX5, LIFR, TCERG1L, GMCL2, RASGRF2, FOLH1, NEB, NTNG1, ATP12A, CHD7, CPAMD8, SDK1, CSMD3, CTCFL, LIG1, TNNI3K, OR2T33, OR6C75, TMEM132B, BRAF, MYO5C, LAMB4, CCNB3, ZBTB46, PTPRU, ADGRA2, MPP3, LAMTOR5, PBX4, SLC44A4, IGSF22, ARAF, MYOT, NPAP1, EZH2, ZNF540, SFMBT2, GDAP1L1, KCTD16, PTPRS, CACNA1A, LAMA4, IFT172, PRKD1, CAPN10, STK32C, SHANK1, LRTM2, NBEA, ZSCAN5A, GLB1, HS3ST4, RARB, BPIFB2, RIMBP2, CATSPERT, PDZRN3, ANK2, RASSF2, CPO, RNF31, NAV3, WAC, PRPS1
Column: pone.0031333.s007.xls-genes_mutated_in_X_samples-COLON_CANCER_n_11
Caption: the genes are found to be mutated in only one sample (90 to 91%) (**Table S3**)  Overview of the mutated genes in the different studied cancer entities. (XLS)  Click here for additional data file

Paper: PMC3291573 (part 1 of 2)
